Paper: PMC11679800
Source: Rummagene, which extracts columns of genes from supplementary tables. Genes are given as human symbols even where the study used another organism, and not in the table's order.

Column: ijms-25-13611.nxml-Table_1-Gene_s
Genes (21): ABCB1, ALLC, CMTR1, CRHR1, CYP3A4, F2RL1, FBXL7, FCER2, FKBP5, GLCCI1, GRIN3A, HIVEP2, IFNAR2, MAPK14, NR3C1, PDGFD, PLEKHA8, PTCHD4, TBXT, TGFBR3, THSD4
